Paper: PMC8967161
Gene lists read by software from the paper's tables and supplementary files (Rummagene). Names were converted to human gene symbols, whatever the organism studied; row order is not kept.

Column: Table_3.XLSX-Table_S3_The_differentially_ex-Name
Caption: volcano plot of the result showed that there were 749 significantly differentially expressed genes (**Supplementary Table 3**)  Click here for additional data file
Genes (653): RPL27A, PIK3CD, PRKCA, CXADR, NPC1, TMA7, SETBP1, RPS16, NBEAL2, HERC1, IDI1, DOCK1, GSTM3, RPS23, QSER1, IFI6, SPR, PHYH, UBXN6, ARRDC3, ITLN2, IFIT2, ICAM1, TELO2, APOBEC1, SEMA4B, DCAKD, DPP4, IL17B, DCXR, TSC22D2, BTAF1, MACF1, RPS3A, SH2B3, LRP6, FYCO1, BATF2, CCDC186, NFAT5, PRPF8, REG4, RPL31, EPS8, PRR14L, ETV3, DENND4A, CHST4, C2CD3, DESI2, STARD7, RPS3, KLF6, PCM1, FILIP1L, SPAG8, HES4, MT-ND4L, LRRC58, ISG20, RANBP2, VEGFA, SLC16A11, ZC3HAV1, PUM1, ETV4, IPO13, C6orf132, TNFAIP3, IGF2R, SEMA3A, CBL, ZNF609, RPL23, ACSL5, EMP1, PRELID2, RBM15B, GHSR, TAOK3, RNH1, RPS18, CASP10, PIK3AP1, SLC9A1, MUC13, SOCS7, TOLLIP, TRIO, SNRPD2, TRANK1, TRIM25, NDRG1, ENTPD7, NUP153, UNC93A, GPX4, RPL32, CLIC4, RPS20, ERBB3, STAT1, GIGYF2, OASL, TEAD1, DNAJC13, ITGA2, NKX3-1, ANKRD17, SLC39A5, NOP53, PSMB8, WASHC4, TNFSF15, OAS2, PSAT1, CASP1, ERMP1, NEK6, RNASEL, MBNL1, RPL11, SPINT2, LMBRD2, CERT1, ITSN1, TIPARP, CA9, BLTP3A, CALML4, ASH1L, ANXA13, HERC5, PARP14, ATP2B1, EDN1, RPS27A, SLC25A6, TET3, LGALS4, AGR2, SP110, GFUS, SACK1E, CST3, PTBP3, LAMC2, SAMD9, RPS17, STXBP6, TTC38, ARPC1B, ARHGAP32, ARHGAP42, PLEC, HERPUD1, EPHA2, ECHS1, USP25, AGRN, SLC9A2, HELZ, MACC1, NDUFS5, USP18, CLIC5, KRT20, CORO2A, MMS22L, PNPT1, PMM1, CDK12, UBR4, MAML1, HEPH, RPL10, BLTP1, ATP10B, NUP210, KRT4, TMEM52, AK1, UBE2L6, HYI, MTHFD2, HUWE1, TRAPPC5, NIPBL, SUCLG1, SLC25A1, SMOC2, EIF2AK2, CANX, TPT1, MORC3, RPL35A, CLDN3, OSGIN1, CPD, SELENOI, TNPO1, SLC7A11, ACACA, GMDS, HECTD1, CNNM4, PPP1R15A, JMJD1C, MET, SCAND1, PPP1CA, EMC1, DEGS2, NDUFS4, AP1S3, BAZ2A, OBSCN, ACSL1, KMT2C, USP24, NSMCE1, ARHGAP5, CXCL2, TRIM26, TMSB10, CHD1, HK2, KIF5B, GNAQ, SFTA2, TMT1A, PLXNA1, MAP3K2, TST, PEAK1, KMT2E, IFIT1, FZD5, PPP4R4, TACSTD2, DSC2, ENDOV, PIKFYVE, ATP2A2, GCNT3, TFRC, NCOA3, H2AJ, IRF1, PTAR1, MED1, DDX60, ZFHX3, TNFRSF1B, RPS25, PRRC2C, CCDC6, DBI, RPL18, NEURL3, UBL5, ENPP4, STMN1, SUOX, TRIM38, FLNB, ACAT1, RPL22, SAMHD1, NT5C3A, CHAC1, TBL1XR1, TFF3, RPLP0, DDX3X, EREG, MYCBP2, HSD17B2, NDUFA2, CDA, PTPN13, DHCR24, HLCS, COX5B, RPL24, UNC45B, AREG, DYNC1H1, PHIP, TSTD1, CYP2S1, SOD3, B2M, RICTOR, ZBTB22, PRDM1, MT-ND6, RPS7, IRAK3, DUOX2, BPI, PSME4, HMGN3, COX8A, TTF2, RETNLB, CD63, UTRN, KRT7, FKBP5, SEPTIN11, FADS1, TOR3A, TPI1, LAMP2, TXNIP, SLC23A2, FUOM, CNP, CMPK2, APOA4, NHLRC2, VPS13D, CEMIP2, RBMS2, ADAMTS15, FABP1, IL16, IL1A, LIPA, TCF20, ARHGEF12, SLC6A9, FLVCR1, LGALS3BP, COX7A2L, ANKHD1, NUDT3, NDRG2, MRPL41, NSD3, WFDC2, TMEM236, GALK1, CPSF6, BTNL2, PTGES, USP34, ANKRD11, E2F2, RPL35, ATP8B1, SPEN, RPS28, TRIM56, ZNFX1, CUEDC2, APOA1, RC3H1, RPS21, MIF, ABHD2, TLR3, SBNO1, MDN1, IFIT5, ITGA2B, PDPK1, SORL1, NDUFA10, DHRS1, ANO6, TM9SF4, ABCC3, PML, DHX58, MOV10, JAK2, S100A6, C4A, LNPEP, RPS15, NUPR1, CFD, ZBTB7A, CRACR2B, GM2A, ASS1, SCARB2, RPS9, BBX, NAP1L1, C3, WNK1, SHFL, AKR1A1, ALDOB, ETV7, MRPL52, RRAS, SLC28A2, KIF1B, CFAP74, GANAB, FBXO39, IFI44L, MED13, ELK4, VIM, DDR2, SLC38A2, PARD6B, CDCP1, SPTBN1, MGAM2, EIF3G, RPS6, HERC6, TUBB2B, DMXL2, DENND4C, UGCG, NAMPT, S100G, RPL36AL, UBP1, RPLP1, NOTCH2, PLEKHA4, ENDOD1, TENT5A, IFIH1, BNIP3, ACE2, HUNK, FAM3B, NQO2, PAK2, SEL1L, CRYL1, PRRC2B, CMTM4, YPEL3, COX7C, ARHGAP35, MMP3, LAMA3, ERAP2, MGMT, SLC25A3, STXBP2, EPSTI1, EHBP1, RIF1, C5, ITGA3, SERPINB6, TMEM141, STAT2, PDE12, SESN2, ARHGEF10L, SPINK1, IDH2, UNC5B, RPS5, GPI, TSPO, INO80D, FOXS1, TRIM22, TMEM62, ROMO1, RPL7, LAMC1, AGO2, TRIM21, LGALS8, ZBP1, RPL37, MX2, OGFR, SSR4, RPL36A-HNRNPH2, TMSB4X, ROCK2, SYNE4, SNX10, SPTLC2, GJB1, PCYOX1, PARP12, ZCCHC2, PRDX5, NSD1, CCDC180, PGAP1, ADAR, B4GALT5, CFP, VPS28, STC2, ATAD1, NRIP1, APOB, MX1, RPS12, PXK, RPS8, PPM1H, DYNLL2, CXCL8, TRRAP, NUFIP2, TNFRSF21, SETX, BRI3BP, MFN2, KCNK5, PLSCR1, FLRT3, RSAD2, ZFP36, GPT2, SHISA5, RPLP2, ILRUN, NME2, BIRC6, TCF25, ACER3, PLEKHA7, HNF4G, SLC4A7, ISYNA1, RPL38, MFSD12, RPL21, VPS13C, PDK1, LARP4, HSPA5, FABP2, RPL4, UNC93B1, IRS1, ZDHHC5, BDP1, OLR1, RPL5, NCOA7, HSD11B1L, CAVIN3, UGGT1, RPL6, TAP1, IFI44, ARFGEF1, JAG1, BIRC2, ENPEP, EEF1B2, MRPL12, H3-3A, MGLL, ARID1A, PCDH19, ARL5B, SPINK4, CNOT1, ERAP1, NF1, KDM2A, KRT18, SLC7A5, CD38, FDFT1, CHD7, CCL5, MEIOB, RPSA, FKBP8, HIVEP2, PHF11, EEF1D, CDHR5, ATF3, PLAU, EFNB2, ATRN, DST, AGMAT, CHMP2A, IFITM3, CHD9, GLG1, TAB2, KHNYN, FAM131C, HKDC1, MMP13, CDH17, CEP72, ZNF277, PPM1K, SOD1, SNX19, HSPG2, SLK, NMI, C6orf62, ELOB, HEBP1, CBX5, NFKBIZ, BMPR2, CYBRD1, BST2, NFKBIA, ABCD4, EHD4, ENTPD5, UHMK1, TPGS1, RPL30, PARP9, FCGR1A, TAX1BP3, OAS1, TPR, EP300, TRIB1, ISG15, DTX3L, IRF7, SGPP2, THBS1, NRP2, ERRFI1, PLA2G2A, CHSY1, FAM20B, LIPG, RPS29, EEF1G, WBP1, LPL, PAPOLA, STRN, FAM117B, SMARCC1, MTTP, LARP1
